Source: Rummagene, which extracts columns of genes from supplementary tables. Genes are given as human symbols even where the study used another organism, and not in the table's order.

Genes (87): ABCA1, ABCB1, ACOT9, ADRA1D, AGRN, AHNAK, ANGPT1, ANKFY1, ATP8B4, BCL11A, BCL11B, CACNA1G, CALB1, CD44, COLGALT2, CPEB3, DIAPH2, DLC1, DTYMK, EGR1, ELL2, EMP1, EPB41, EPB41L4A, EPHA4, ETS1, EXPH5, FKBP5, FMNL1, FN1, FRAS1, FZD7, GADD45B, GJA1, H2AC7, HES4, HHIP, IFI16, IFI30, IFIT3, IL11RA, IRF2BPL, ITGB4, KCNA3, KCNE4, KCNJ2, LGALS3, LRRN1, MACROD1, MBP, MYO1D, NECTIN1, NETO2, ONECUT2, PCDHGB5, PDLIM1, PLP2, PLXDC2, PRDM5, PROM1, PRTFDC1, RFLNB, RGL1, RHBDF2, RIMS1, SALL4, SEC24D, SERPINB1, SHISA6, SKAP2, SLC16A3, SLC24A2, SLC6A15, SLC7A3, SOCS3, SPON2, STAT4, TICAM1, TIFA, TIGD3, TOR4A, TRIM25, TRIM56, USB1, USP25, VAV3, ZNF439
Column: 41598_2025_86114_MOESM2_ESM.xlsx-hsa_DEG_Occurrence-DEG

Genes (1016): ABAT, ABCA10, ABCA13, ABCA7, ACE, ACHE, ACTB, ACTL6B, ACTN4, ACY1, ADA, ADCY3, ADCY5, ADK, ADNP, ADORA2A, ADORA3, ADRB2, ADSL, ADSS2, AFF2, AGAP1, AGAP2, AGAP5, AGBL4, AGMO, AGO1, AGO2, AGO3, AGO4, AGTR2, AHDC1, AHI1, AHNAK, AKAP9, ALDH1A3, ALDH5A1, ALG6, AMPD1, AMT, ANK2, ANK3, ANKRD11, ANKRD17, ANKS1B, ANXA1, AP1S2, AP2S1, APBA2, APBB1, APH1A, AR, ARHGAP11B, ARHGAP32, ARHGAP5, ARHGEF10, ARHGEF9, ARID1B, ARID2, ARNT2, ARX, ASAP2, ASB14, ASH1L, ASMT, ASPM, ASTN2, ASXL3, ATP10A, ATP1A1, ATP1A3, ATP2B2, ATP6V0A2, ATRX, AUTS2, AVPR1A, AVPR1B, AZGP1, BAZ2B, BBS4, BCAS1, BCKDK, BCL11A, BCORL1, BICDL1, BICRA, BIRC6, BRAF, BRCA2, BRD4, BRINP3, BRSK2, BRWD3, BST1, BTAF1, BTRC, C12orf57, C15orf62, C4B, CA6, CACNA1A, CACNA1B, CACNA1C, CACNA1D, CACNA1E, CACNA1F, CACNA1G, CACNA1H, CACNA1I, CACNA2D1, CACNA2D3, CACNB1, CACNB2, CADM1, CADM2, CADPS, CADPS2, CAMK2A, CAMK2B, CAMK4, CAPN12, CAPRIN1, CARD11, CASK, CASZ1, CC2D1A, CCDC88C, CCDC91, CCIN, CCNG1, CCNK, CCSER1, CCT4, CD276, CD38, CD99L2, CDC42BPB, CDH10, CDH11, CDH13, CDH22, CDH8, CDH9, CDK13, CDK19, CDK8, CDKL5, CDON, CECR2, CELF4, CELF6, CEP135, CEP290, CEP41, CGNL1, CHAMP1, CHD1, CHD2, CHD3, CHD7, CHD8, CHKB, CHM, CHMP1A, CHRM3, CHRNA7, CHRNB3, CIB2, CIC, CIMAP1D, CLASP1, CLCN4, CLIP2, CLN8, CLTCL1, CMIP, CMPK2, CNGB3, CNKSR2, CNOT1, CNOT3, CNR1, CNTN3, CNTN4, CNTN5, CNTN6, CNTNAP2, CNTNAP3, CNTNAP4, CNTNAP5, COL28A1, CORO1A, CPEB4, CPT2, CPZ, CREBBP, CSDE1, CSMD1, CSNK1E, CSNK1G1, CSNK2A1, CSNK2B, CTCF, CTNNA2, CTNNA3, CTNNB1, CTNND2, CTTNBP2, CUL3, CUL7, CUX1, CUX2, CX3CR1, CYFIP1, CYLC2, CYP11B1, CYP27A1, DAGLA, DAPP1, DCC, DDC, DDHD2, DDX23, DDX3X, DDX53, DEAF1, DENR, DEPDC5, DHCR7, DHX30, DIP2A, DIP2C, DIPK2A, DISC1, DIXDC1, DLG1, DLG2, DLG4, DLGAP1, DLGAP2, DLGAP3, DLL1, DLX2, DLX3, DLX6, DMD, DMPK, DMWD, DMXL2, DNAH10, DNAH17, DNAH3, DNER, DNMT3A, DOCK1, DOCK4, DOCK8, DOLK, DPP10, DPP3, DPP4, DPP6, DPYD, DPYSL2, DPYSL3, DRD1, DRD2, DRD3, DSCAM, DST, DUSP15, DVL3, DYDC1, DYDC2, DYNC1H1, DYRK1A, EBF3, EEF1A2, EFR3A, EGR3, EHMT1, EIF3G, EIF4E, EIF4G1, ELAVL2, ELAVL3, ELOVL2, ELP2, ELP4, EMSY, EN2, ENPP1, EP300, EP400, EPC2, EPHB2, EPPK1, ERBIN, ERG, ERMN, ESR2, ESRRB, ETFB, EXOC3, EXOC5, EXOC6, EXOC6B, EXT1, FABP4, FABP5, FAM47A, FAN1, FAT1, FBN1, FBRSL1, FBXO11, FBXO33, FBXO40, FCRL6, FEZF2, FGA, FGF13, FGF14, FGFR1, FHIT, FMR1, FOXG1, FOXP1, FOXP2, FRG1, FRK, FRMPD4, FXN, GABBR2, GABRA3, GABRA4, GABRB2, GABRB3, GABRG3, GALNT10, GALNT13, GALNT14, GALNT2, GALNT8, GAS2, GATM, GDA, GFAP, GGNBP2, GIGYF1, GIGYF2, GLIS1, GLO1, GLRA2, GNAI1, GNAS, GNB1L, GPC4, GPC6, GPD2, GPHN, GPR37, GPR85, GPX1, GRIA1, GRIA2, GRID1, GRID2, GRID2IP, GRIK2, GRIK3, GRIK4, GRIK5, GRIN1, GRIN2A, GRIN2B, GRIP1, GRM5, GRM7, GSTM1, GTF2I, GUCY1A2, H2BC11, HCFC1, HCN1, HDAC4, HDAC8, HDLBP, HECTD4, HECW2, HEPACAM, HERC2, HIVEP2, HIVEP3, HLA-A, HLA-B, HLA-DPB1, HLA-DRB1, HLA-G, HMGN1, HNRNPD, HNRNPF, HNRNPH2, HNRNPK, HNRNPR, HNRNPU, HNRNPUL2, HOMER1, HOXA1, HRAS, HS3ST5, HSD11B1, HTR1B, HTR3A, HTR3C, HUWE1, HYDIN, ICA1, IGF1, IL1R2, IL1RAPL1, IL1RAPL2, ILF2, IMMP2L, INPP1, INTS1, INTS6, IQGAP3, IQSEC2, IRF2BPL, ITGB3, ITPR1, ITSN1, JARID2, JMJD1C, KANK1, KANSL1, KAT2B, KAT6A, KAT6B, KATNAL1, KATNAL2, KCNB1, KCNC1, KCND2, KCND3, KCNJ10, KCNJ15, KCNK7, KCNMA1, KCNQ2, KCNQ3, KCNS3, KCTD13, KDM1B, KDM3B, KDM4B, KDM4C, KDM5A, KDM5B, KDM5C, KDM6A, KDM6B, KHDRBS2, KIAA0232, KIAA1586, KIF13B, KIF14, KIF1A, KIF5C, KIRREL3, KIZ, KLF16, KMT2A, KMT2C, KMT2E, KMT5B, KNG1, KPTN, KRR1, KRT26, LAMA1, LAMB1, LAS1L, LDB1, LDLR, LEO1, LEP, LILRB2, LIN7B, LMX1B, LNPK, LRBA, LRFN2, LRFN5, LRP1, LRP2, LRRC1, LRRC4, LRRC4C, LZTR1, LZTS2, MACROD2, MAGEL2, MAOA, MAOB, MAP1A, MAPK3, MAPT, MARK1, MBD1, MBD3, MBD4, MBD5, MBD6, MBOAT7, MCM4, MCM6, MCPH1, MDGA2, MECP2, MED12L, MED13, MED13L, MEF2C, MEGF10, MEGF11, MEIS2, MEMO1, MET, METTL26, MFRP, MIB1, MKX, MLANA, MNT, MRTFB, MSANTD2, MSL3, MSR1, MSRA, MSX2, MTF1, MTHFR, MTOR, MUC12, MUC4, MYH10, MYH4, MYH9, MYLK, MYO16, MYO1E, MYO5A, MYO5C, MYO9B, MYOCD, MYT1L, NAA15, NAALADL2, NACC1, NAV2, NBEA, NCAPH2, NCKAP1, NCKAP5, NCOA1, NCOR1, NDUFA5, NEGR1, NEO1, NEXMIF, NF1, NFE2L3, NFIA, NFIB, NFIX, NINL, NIPA1, NIPA2, NIPBL, NKX2-2, NLGN1, NLGN2, NLGN3, NLGN4X, NLGN4Y, NOVA2, NPAS2, NR1D1, NR2F1, NR3C2, NR4A2, NRCAM, NRP2, NRXN1, NRXN2, NRXN3, NSD1, NSD2, NSMCE3, NTNG1, NTNG2, NTRK1, NTRK2, NTRK3, NUAK1, NUDCD2, NUP133, NUP155, NXF1, NXPH1, OCRL, ODAD4, OFD1, OPHN1, OR1C1, OR2M4, OR2T10, OR52M1, OTUD7A, OTX1, OXT, OXTR, P2RX5, P4HA2, PACS1, PACS2, PAFAH1B2, PAH, PAK1, PAK2, PAPOLG, PARD3B, PATJ, PAX5, PAX6, PBX1, PCCA, PCCB, PCDH10, PCDH11X, PCDH15, PCDH19, PCDH9, PCDHA1, PCDHA10, PCDHA11, PCDHA12, PCDHA13, PCDHA2, PCDHA3, PCDHA4, PCDHA5, PCDHA6, PCDHA7, PCDHA8, PCDHA9, PCDHAC1, PCDHAC2, PCM1, PDCD1, PDE1C, PDK2, PEBP4, PER1, PER2, PEX7, PHB1, PHF12, PHF2, PHF21A, PHF3, PHF7, PHF8, PHIP, PHRF1, PIK3CA, PIK3CG, PIK3R2, PITX1, PJA1, PLAUR, PLCB1, PLCD4, PLN, PLXNA3, PLXNA4, PLXNB1, PNPLA7, POGZ, POLA2, POLR3A, POMGNT1, POMT1, PON1, POT1, POU3F3, PPFIA1, PPM1D, PPP1R1B, PPP1R9B, PPP2CA, PPP2R1B, PPP2R5D, PPP3CA, PPP5C, PREX1, PRICKLE1, PRICKLE2, PRKAR1B, PRKCA, PRKCB, PRKD1, PRKD2, PRKDC, PRKN, PRODH, PRPF39, PRR12, PRUNE2, PSD3, PSMD12, PTBP2, PTCHD1, PTEN, PTGS2, PTK7, PTPN11, PTPRB, PTPRC, PTPRT, PXDN, PYHIN1, QRICH1, RAB11FIP5, RAB2A, RAB39B, RAB43, RAC1, RAD21, RAD21L1, RAI1, RALA, RALGAPB, RANBP17, RAPGEF4, RASSF5, RBFOX1, RBM27, REEP3, RELN, RERE, RFX3, RFX4, RFX7, RGS7, RHEB, RHOXF1, RIMS1, RIMS2, RIMS3, RIT2, RLIM, RNF135, RNF25, RNF38, ROBO2, RORA, RORB, RPL10, RPS6KA2, RPS6KA3, RSRC1, SAE1, SAMD11, SASH1, SATB1, SATB2, SBF1, SCAF4, SCFD2, SCN1A, SCN2A, SCN4A, SCN8A, SCN9A, SCP2, SDC2, SEMA5A, SERPINE1, SET, SETBP1, SETD1A, SETD1B, SETD2, SETD5, SETDB1, SETDB2, SEZ6L2, SF3B1, SGSH, SGSM3, SH3RF3, SHANK1, SHANK2, SHANK3, SHOX, SIK1, SIN3A, SIN3B, SKI, SLC12A5, SLC1A1, SLC1A2, SLC22A15, SLC22A9, SLC24A2, SLC25A12, SLC25A27, SLC25A39, SLC27A4, SLC29A4, SLC35B1, SLC38A10, SLC45A1, SLC4A10, SLC6A1, SLC6A3, SLC6A4, SLC6A8, SLC7A3, SLC7A5, SLC7A7, SLC9A6, SLC9A9, SLCO1B3, SLITRK5, SMAD4, SMARCA2, SMARCA4, SMARCC2, SMC1A, SMC3, SMG6, SMURF1, SNAP25, SND1, SNTG2, SNX14, SNX5, SOD1, SON, SORCS3, SOX5, SOX6, SPARCL1, SPAST, SPEN, SPP2, SPTBN1, SRCAP, SRGAP3, SRPRA, SRSF11, SSRP1, ST7, ST8SIA2, STAG1, STK39, STX1A, STXBP1, STXBP5, STYK1, SUPT16H, SYAP1, SYBU, SYCE1, SYN1, SYN2, SYNCRIP, SYNE1, SYNGAP1, SYNJ1, SYP, SYT1, SYT17, TAF1, TAF1C, TAF6, TANC2, TAOK1, TAOK2, TBC1D23, TBC1D31, TBC1D5, TBCK, TBL1X, TBL1XR1, TBR1, TBX1, TBX22, TCF20, TCF4, TCF7L2, TDO2, TECTA, TEK, TERB2, TERF2, TET2, TET3, TFB2M, THBS1, THRA, TLK2, TM4SF19, TM4SF20, TM9SF4, TMEM134, TMEM39B, TMLHE, TNRC6B, TNS2, TOP3B, TPO, TRAF7, TRAPPC2L, TRAPPC6B, TRAPPC9, TRIM23, TRIM32, TRIM33, TRIO, TRIP12, TRPC6, TRPM1, TRRAP, TSC1, TSC2, TSHZ3, TSLIG3C, TSPAN17, TSPAN4, TSPAN7, TSPOAP1, TTI2, TTN, TUBGCP5, UBE2H, UBE3A, UBE3C, UBN2, UBR1, UBR5, UIMC1, UNC13A, UNC5D, UNC79, UNC80, UPF2, UPF3B, USH2A, USP15, USP45, USP7, USP9X, USP9Y, VAMP2, VASH1, VDR, VEZF1, VIL1, VPS13B, VSIG4, VWA7, WAC, WASF1, WDFY3, WDFY4, WDR26, WNK3, WNT1, WWOX, WWP1, XPC, XPO1, XRCC6, YEATS2, YTHDC2, YWHAE, YWHAG, YY1, ZBTB16, ZBTB20, ZC3H11A, ZC3H4, ZFYVE26, ZMIZ1, ZMYM2, ZMYND11, ZMYND8, ZNF18, ZNF292, ZNF385B, ZNF462, ZNF517, ZNF548, ZNF559, ZNF626, ZNF713, ZNF774, ZNF804A, ZNF827, ZSWIM6, ZWILCH
Column: 41598_2025_86114_MOESM2_ESM.xlsx-SFARI_RBP_TF_gene_list-SFARI_Gene__04-03-2023release

Genes (1015): ABAT, ABCA10, ABCA13, ABCA7, ACE, ACHE, ACTB, ACTL6B, ACTN4, ACY1, ADA, ADCY3, ADCY5, ADK, ADNP, ADORA2A, ADORA3, ADRB2, ADSL, ADSS2, AFF2, AGAP1, AGAP2, AGAP5, AGBL4, AGMO, AGO1, AGO2, AGO3, AGO4, AGTR2, AHDC1, AHI1, AHNAK, AKAP9, ALDH1A3, ALDH5A1, ALG6, AMPD1, AMT, ANK2, ANK3, ANKRD11, ANKRD17, ANKS1B, ANXA1, AP1S2, AP2S1, APBA2, APBB1, APH1A, AR, ARHGAP32, ARHGAP5, ARHGEF10, ARHGEF9, ARID1B, ARID2, ARNT2, ARX, ASAP2, ASB14, ASH1L, ASMT, ASPM, ASTN2, ASXL3, ATP10A, ATP1A1, ATP1A3, ATP2B2, ATP6V0A2, ATRX, AUTS2, AVPR1A, AVPR1B, AZGP1, BAZ2B, BBS4, BCAS1, BCKDK, BCL11A, BCORL1, BICDL1, BICRA, BIRC6, BRAF, BRCA2, BRD4, BRINP3, BRSK2, BRWD3, BST1, BTAF1, BTRC, C12orf57, C15orf62, C4B, CA6, CACNA1A, CACNA1B, CACNA1C, CACNA1D, CACNA1E, CACNA1F, CACNA1G, CACNA1H, CACNA1I, CACNA2D1, CACNA2D3, CACNB1, CACNB2, CADM1, CADM2, CADPS, CADPS2, CAMK2A, CAMK2B, CAMK4, CAPN12, CAPRIN1, CARD11, CASK, CASZ1, CC2D1A, CCDC88C, CCDC91, CCIN, CCNG1, CCNK, CCSER1, CCT4, CD276, CD38, CD99L2, CDC42BPB, CDH10, CDH11, CDH13, CDH22, CDH8, CDH9, CDK13, CDK19, CDK8, CDKL5, CDON, CECR2, CELF4, CELF6, CEP135, CEP290, CEP41, CGNL1, CHAMP1, CHD1, CHD2, CHD3, CHD7, CHD8, CHKB, CHM, CHMP1A, CHRM3, CHRNA7, CHRNB3, CIB2, CIC, CIMAP1D, CLASP1, CLCN4, CLIP2, CLN8, CLTCL1, CMIP, CMPK2, CNGB3, CNKSR2, CNOT1, CNOT3, CNR1, CNTN3, CNTN4, CNTN5, CNTN6, CNTNAP2, CNTNAP3, CNTNAP4, CNTNAP5, COL28A1, CORO1A, CPEB4, CPT2, CPZ, CREBBP, CSDE1, CSMD1, CSNK1E, CSNK1G1, CSNK2A1, CSNK2B, CTCF, CTNNA2, CTNNA3, CTNNB1, CTNND2, CTTNBP2, CUL3, CUL7, CUX1, CUX2, CX3CR1, CYFIP1, CYLC2, CYP11B1, CYP27A1, DAGLA, DAPP1, DCC, DDC, DDHD2, DDX23, DDX3X, DDX53, DEAF1, DENR, DEPDC5, DHCR7, DHX30, DIP2A, DIP2C, DIPK2A, DISC1, DIXDC1, DLG1, DLG2, DLG4, DLGAP1, DLGAP2, DLGAP3, DLL1, DLX2, DLX3, DLX6, DMD, DMPK, DMWD, DMXL2, DNAH10, DNAH17, DNAH3, DNER, DNMT3A, DOCK1, DOCK4, DOCK8, DOLK, DPP10, DPP3, DPP4, DPP6, DPYD, DPYSL2, DPYSL3, DRD1, DRD2, DRD3, DSCAM, DST, DUSP15, DVL3, DYDC1, DYDC2, DYNC1H1, DYRK1A, EBF3, EEF1A2, EFR3A, EGR3, EHMT1, EIF3G, EIF4E, EIF4G1, ELAVL2, ELAVL3, ELOVL2, ELP2, ELP4, EMSY, EN2, ENPP1, EP300, EP400, EPC2, EPHB2, EPPK1, ERBIN, ERG, ERMN, ESR2, ESRRB, ETFB, EXOC3, EXOC5, EXOC6, EXOC6B, EXT1, FABP4, FABP5, FAM47A, FAN1, FAT1, FBN1, FBRSL1, FBXO11, FBXO33, FBXO40, FCRL6, FEZF2, FGA, FGF13, FGF14, FGFR1, FHIT, FMR1, FOXG1, FOXP1, FOXP2, FRG1, FRK, FRMPD4, FXN, GABBR2, GABRA3, GABRA4, GABRB2, GABRB3, GABRG3, GALNT10, GALNT14, GALNT2, GALNT8, GAS2, GATM, GDA, GFAP, GGNBP2, GIGYF1, GIGYF2, GLIS1, GLO1, GLRA2, GNAI1, GNAS, GNB1L, GPC4, GPC6, GPD2, GPHN, GPR37, GPR85, GPX1, GRIA1, GRIA2, GRID1, GRID2, GRID2IP, GRIK2, GRIK3, GRIK4, GRIK5, GRIN1, GRIN2A, GRIN2B, GRIP1, GRM5, GRM7, GSTM1, GTF2I, GUCY1A2, H2BC11, HCFC1, HCN1, HDAC4, HDAC8, HDLBP, HECTD4, HECW2, HEPACAM, HERC2, HIVEP2, HIVEP3, HLA-A, HLA-B, HLA-DPB1, HLA-DRB1, HLA-G, HMGN1, HNRNPD, HNRNPF, HNRNPH2, HNRNPK, HNRNPR, HNRNPU, HNRNPUL2, HOMER1, HOXA1, HRAS, HS3ST5, HSD11B1, HTR1B, HTR3A, HTR3C, HUWE1, HYDIN, ICA1, IGF1, IL1R2, IL1RAPL1, IL1RAPL2, ILF2, IMMP2L, INPP1, INTS1, INTS6, IQGAP3, IQSEC2, IRF2BPL, ITGB3, ITPR1, ITSN1, JARID2, JMJD1C, KANK1, KANSL1, KAT2B, KAT6A, KAT6B, KATNAL1, KATNAL2, KCNB1, KCNC1, KCND2, KCND3, KCNJ10, KCNJ15, KCNK7, KCNMA1, KCNQ2, KCNQ3, KCNS3, KCTD13, KDM1B, KDM3B, KDM4B, KDM4C, KDM5A, KDM5B, KDM5C, KDM6A, KDM6B, KHDRBS2, KIAA0232, KIAA1586, KIF13B, KIF14, KIF1A, KIF5C, KIRREL3, KIZ, KLF16, KMT2A, KMT2C, KMT2E, KMT5B, KNG1, KPTN, KRR1, KRT26, LAMA1, LAMB1, LAS1L, LDB1, LDLR, LEO1, LEP, LILRB2, LIN7B, LMX1B, LNPK, LRBA, LRFN2, LRFN5, LRP1, LRP2, LRRC1, LRRC4, LRRC4C, LZTR1, LZTS2, MACROD2, MAGEL2, MAOA, MAOB, MAP1A, MAPK3, MAPT, MARK1, MBD1, MBD3, MBD4, MBD5, MBD6, MBOAT7, MCM4, MCM6, MCPH1, MDGA2, MECP2, MED12L, MED13, MED13L, MEF2C, MEGF10, MEGF11, MEIS2, MEMO1, MET, METTL26, MFRP, MIB1, MKX, MLANA, MNT, MRTFB, MSANTD2, MSL3, MSR1, MSRA, MSX2, MTF1, MTHFR, MTOR, MUC12, MUC4, MYH10, MYH4, MYH9, MYLK, MYO16, MYO1E, MYO5A, MYO5C, MYO9B, MYOCD, MYT1L, NAA15, NAALADL2, NACC1, NAV2, NBEA, NCAPH2, NCKAP1, NCKAP5, NCOA1, NCOR1, NDUFA5, NEGR1, NEO1, NEXMIF, NF1, NFE2L3, NFIA, NFIB, NFIX, NINL, NIPA1, NIPA2, NIPBL, NKX2-2, NLGN1, NLGN2, NLGN3, NLGN4X, NLGN4Y, NOTCH2NLA, NOVA2, NPAS2, NR1D1, NR2F1, NR3C2, NR4A2, NRCAM, NRP2, NRXN1, NRXN2, NRXN3, NSD1, NSD2, NSMCE3, NTNG1, NTNG2, NTRK1, NTRK2, NTRK3, NUAK1, NUDCD2, NUP133, NUP155, NXF1, NXPH1, OCRL, ODAD4, OFD1, OPHN1, OR1C1, OR2M4, OR2T10, OR52M1, OTUD7A, OTX1, OXT, OXTR, P2RX5, P4HA2, PACS1, PACS2, PAFAH1B2, PAH, PAK1, PAK2, PAPOLG, PARD3B, PATJ, PAX5, PAX6, PBX1, PCCA, PCCB, PCDH10, PCDH11X, PCDH15, PCDH19, PCDH9, PCDHA1, PCDHA10, PCDHA11, PCDHA12, PCDHA13, PCDHA2, PCDHA3, PCDHA4, PCDHA5, PCDHA6, PCDHA7, PCDHA8, PCDHA9, PCDHAC1, PCDHAC2, PCM1, PDCD1, PDE1C, PDK2, PEBP4, PER1, PER2, PEX7, PHB1, PHF12, PHF2, PHF21A, PHF3, PHF7, PHF8, PHIP, PHRF1, PIK3CA, PIK3CG, PIK3R2, PITX1, PJA1, PLAUR, PLCB1, PLCD4, PLN, PLXNA3, PLXNA4, PLXNB1, PNPLA7, POGZ, POLA2, POLR3A, POMGNT1, POMT1, PON1, POT1, POU3F3, PPFIA1, PPM1D, PPP1R1B, PPP1R9B, PPP2CA, PPP2R1B, PPP2R5D, PPP3CA, PPP5C, PREX1, PRICKLE1, PRICKLE2, PRKAR1B, PRKCA, PRKCB, PRKD1, PRKD2, PRKDC, PRKN, PRODH, PRPF39, PRR12, PRUNE2, PSD3, PSMD12, PTBP2, PTCHD1, PTEN, PTGS2, PTK7, PTPN11, PTPRB, PTPRC, PTPRT, PXDN, PYHIN1, QRICH1, RAB11FIP5, RAB2A, RAB39B, RAB43, RAC1, RAD21, RAD21L1, RAI1, RALA, RALGAPB, RANBP17, RAPGEF4, RASSF5, RBFOX1, RBM27, REEP3, RELN, RERE, RFX3, RFX4, RFX7, RGS7, RHEB, RHOXF1, RIMS1, RIMS2, RIMS3, RIT2, RLIM, RNF135, RNF25, RNF38, ROBO2, RORA, RORB, RPL10, RPS6KA2, RPS6KA3, RSRC1, SAE1, SAMD11, SASH1, SATB1, SATB2, SBF1, SCAF4, SCFD2, SCN1A, SCN2A, SCN4A, SCN8A, SCN9A, SCP2, SDC2, SEMA5A, SERPINE1, SET, SETBP1, SETD1A, SETD1B, SETD2, SETD5, SETDB1, SETDB2, SEZ6L2, SF3B1, SGSH, SGSM3, SH3RF3, SHANK1, SHANK2, SHANK3, SHOX, SIK1, SIN3A, SIN3B, SKI, SLC12A5, SLC1A1, SLC1A2, SLC22A15, SLC22A9, SLC24A2, SLC25A12, SLC25A27, SLC25A39, SLC27A4, SLC29A4, SLC35B1, SLC38A10, SLC45A1, SLC4A10, SLC6A1, SLC6A3, SLC6A4, SLC6A8, SLC7A3, SLC7A5, SLC7A7, SLC9A6, SLC9A9, SLCO1B3, SLITRK5, SMAD4, SMARCA2, SMARCA4, SMARCC2, SMC1A, SMC3, SMG6, SMURF1, SNAP25, SND1, SNTG2, SNX14, SNX5, SOD1, SON, SORCS3, SOX5, SOX6, SPARCL1, SPAST, SPEN, SPP2, SPTBN1, SRCAP, SRGAP3, SRPRA, SRSF11, SSRP1, ST7, ST8SIA2, STAG1, STK39, STX1A, STXBP1, STXBP5, STYK1, SUPT16H, SYAP1, SYBU, SYCE1, SYN1, SYN2, SYNCRIP, SYNE1, SYNGAP1, SYNJ1, SYP, SYT1, SYT17, TAF1, TAF1C, TAF6, TANC2, TAOK1, TAOK2, TBC1D23, TBC1D31, TBC1D5, TBCK, TBL1X, TBL1XR1, TBR1, TBX1, TBX22, TCF20, TCF4, TCF7L2, TDO2, TECTA, TEK, TERB2, TERF2, TET2, TET3, TFB2M, THBS1, THRA, TLK2, TM4SF19, TM4SF20, TM9SF4, TMEM134, TMEM39B, TMLHE, TNRC6B, TNS2, TOP3B, TPO, TRAF7, TRAPPC2L, TRAPPC6B, TRAPPC9, TRIM23, TRIM32, TRIM33, TRIO, TRIP12, TRPC6, TRPM1, TRRAP, TSC1, TSC2, TSHZ3, TSLIG3C, TSPAN17, TSPAN4, TSPAN7, TSPOAP1, TTI2, TTN, TUBGCP5, UBE2H, UBE3A, UBE3C, UBN2, UBR1, UBR5, UIMC1, UNC13A, UNC5D, UNC79, UNC80, UPF2, UPF3B, USH2A, USP15, USP45, USP7, USP9X, USP9Y, VAMP2, VASH1, VDR, VEZF1, VIL1, VPS13B, VSIG4, VWA7, WAC, WASF1, WDFY3, WDFY4, WDR26, WNK3, WNT1, WWOX, WWP1, XPC, XPO1, XRCC6, YEATS2, YTHDC2, YWHAE, YWHAG, YY1, ZBTB16, ZBTB20, ZC3H11A, ZC3H4, ZFYVE26, ZMIZ1, ZMYM2, ZMYND11, ZMYND8, ZNF18, ZNF292, ZNF385B, ZNF462, ZNF517, ZNF548, ZNF559, ZNF626, ZNF713, ZNF774, ZNF804A, ZNF827, ZSWIM6, ZWILCH
Column: 41598_2025_86114_MOESM2_ESM.xlsx-SFARI_RBP_TF_gene_list-Unnamed_1

Genes (397): A1CF, ACIN1, ACO1, AKAP1, ALKBH8, ALYREF, ANKHD1, ANKRD17, APTX, ASCC1, BICC1, BOLL, CARHSP1, CCAR1, CELF1, CELF2, CELF3, CELF4, CELF5, CELF6, CHERP, CIRBP, CLASRP, CNOT4, CPEB1, CPEB2, CPEB3, CPEB4, CPSF4, CPSF4L, CPSF6, CPSF7, CSDC2, CSDE1, CSTF2, CSTF2T, DAZ1, DAZ2, DAZ3, DAZ4, DAZAP1, DAZL, DDX43, DDX53, DGKQ, DHX57, DHX8, DKC1, DNAJC17, DPPA5, DUS3L, EIF2D, EIF2S1, EIF3B, EIF3G, EIF4B, EIF4H, ELAVL1, ELAVL2, ELAVL3, ELAVL4, ENOX1, ENOX2, ESRP1, ESRP2, EWSR1, FMR1, FUBP1, FUBP3, FUS, FXR1, FXR2, G3BP1, G3BP2, GAPDH, GRSF1, GTF3A, HDLBP, HELZ, HNRNPA0, HNRNPA1, HNRNPA1L2, HNRNPA2B1, HNRNPA3, HNRNPAB, HNRNPC, HNRNPCL1, HNRNPD, HNRNPDL, HNRNPF, HNRNPH1, HNRNPH2, HNRNPH3, HNRNPK, HNRNPL, HNRNPLL, HNRNPM, HNRNPR, HTATSF1, IGF2BP1, IGF2BP2, IGF2BP3, IREB2, KHDRBS1, KHDRBS2, KHDRBS3, KHSRP, KIN, KRR1, L3MBTL3, LARP1, LARP1B, LARP4, LARP4B, LARP6, LARP7, LEMD3, LIN28A, LIN28B, LSM1, LSM10, LSM11, LSM2, LSM3, LSM4, LSM5, LSM6, LSM7, LSM8, MARF1, MATR3, MBNL1, MBNL2, MBNL3, MCM3AP, MCTS1, MEX3B, MEX3C, MEX3D, MKRN1, MKRN2, MKRN3, MOV10L1, MSI1, MSI2, MTHFSD, MYEF2, NAA38, NCBP2L, NELFE, NIFK, NIP7, NOL8, NONO, NOP9, NOVA1, NOVA2, NSUN6, NUCLEOLIN, NUFIP1, NUP42, PABPC1, PABPC1L, PABPC1L2A, PABPC1L2B, PABPC3, PABPC4, PABPC5, PABPN1, PABPN1L, PAN3, PARN, PARP10, PARP12, PARP14, PCBP1, PCBP2, PCBP3, PCBP4, PDCD11, PNO1, PNPT1, POLDIP3, POLR2G, PPARGC1A, PPARGC1B, PPIE, PPIL4, PPP1R10, PPRC1, PRPF3, PRR3, PSPC1, PTBP1, PTBP2, PTBP3, PUF60, PUM1, PUM2, PUM3, QKI, RALY, RALYL, RAVER1, RAVER2, RBFOX1, RBFOX2, RBFOX3, RBM10, RBM11, RBM12, RBM12B, RBM14, RBM15, RBM17, RBM18, RBM19, RBM20, RBM22, RBM23, RBM24, RBM25, RBM26, RBM27, RBM28, RBM3, RBM33, RBM34, RBM38, RBM39, RBM4, RBM41, RBM42, RBM43, RBM44, RBM45, RBM46, RBM47, RBM4B, RBM5, RBM6, RBM7, RBMS1, RBMS2, RBMS3, RBMX, RBMX2, RBMXL1, RBMXL2, RBMXL3, RBMY1A1, RBMY1B, RBMY1D, RBMY1E, RBMY1F, RBMY1J, RBPMS, RBPMS2, RC3H1, RC3H2, RCAN2, RNF113A, RNF113B, RNPC3, RNPS1, RO60, RPS3, RRP7A, SAFB, SAFB2, SAMD14, SAMD4A, SAMD4B, SART3, SCAF4, SCAF8, SETD1A, SETD1B, SF1, SF3A1, SF3B4, SF3B6, SFMBT2, SFPQ, SFSWAP, SLBP, SLIRP, SLTM, SNRNP35, SNRNP70, SNRPA, SNRPB, SNRPB2, SNRPC, SNRPD1, SNRPD2, SNRPD3, SNRPE, SNRPF, SNRPG, SNRPN, SPEN, SRBD1, SREK1, SRRM1, SRRM2, SRRT, SRSF1, SRSF10, SRSF11, SRSF12, SRSF2, SRSF3, SRSF4, SRSF5, SRSF6, SRSF7, SRSF9, SSB, SUGP1, SUGP2, SUPT6H, SYNCRIP, SYNJ1, SYNJ2, TARDBP, TDRD10, TDRKH, TEP1, THUMPD1, THUMPD2, THUMPD3, TIA1, TIAL1, TIPARP, TLR2, TMEM63A, TNRC6A, TNRC6C, TOE1, TRA2A, TRA2B, TRMT1, TRMT1L, TRMT2A, TRMT44, TRNAU1AP, TTC14, TUT1, U2AF1, U2AF1L4, U2AF2, U2SURP, UHMK1, UNK, UPF1, UPF3B, YBX1, YBX2, YBX3, YTHDC1, YTHDC2, YTHDF1, YTHDF2, YTHDF3, ZC3H10, ZC3H11A, ZC3H12A, ZC3H12B, ZC3H12C, ZC3H12D, ZC3H13, ZC3H14, ZC3H15, ZC3H18, ZC3H3, ZC3H4, ZC3H6, ZC3H7A, ZC3H7B, ZC3H8, ZC3HAV1, ZC3HAV1L, ZCCHC17, ZCRB1, ZFP36, ZFP36L1, ZFP36L2, ZFR, ZFR2, ZGPAT, ZMAT5, ZNF239, ZNF638, ZNF74, ZRANB2, ZRSR2
Column: 41598_2025_86114_MOESM2_ESM.xlsx-SFARI_RBP_TF_gene_list-RNA_Binding_Protein_hsaRBPDB

Genes (382): A1CF, ACIN1, ACO1, AKAP1, ALKBH8, ALYREF, ANKHD1, ANKRD17, APTX, ASCC1, BICC1, BOLL, CARHSP1, CCAR1, CELF1, CELF2, CELF3, CELF4, CELF5, CELF6, CHERP, CIRBP, CLASRP, CNOT4, CPEB3, CPEB4, CPSF4, CPSF4L, CPSF6, CPSF7, CSDC2, CSDE1, CSTF2, CSTF2T, DAZ1, DAZ2, DAZ3, DAZ4, DAZAP1, DAZL, DDX43, DDX53, DGKQ, DHX57, DHX8, DKC1, DNAJC17, DPPA5, DUS3L, EIF2D, EIF2S1, EIF3B, EIF3G, EIF4B, EIF4H, ELAVL1, ELAVL2, ELAVL3, ELAVL4, ENOX1, ENOX2, ESRP1, ESRP2, EWSR1, FMR1, FUBP1, FUBP3, FUS, FXR1, FXR2, G3BP1, G3BP2, GAPDH, GRSF1, GTF3A, HDLBP, HELZ, HNRNPA0, HNRNPA1, HNRNPA1L2, HNRNPA2B1, HNRNPA3, HNRNPAB, HNRNPC, HNRNPD, HNRNPDL, HNRNPF, HNRNPH1, HNRNPH2, HNRNPH3, HNRNPK, HNRNPLL, HNRNPM, HTATSF1, IGF2BP1, IGF2BP2, IGF2BP3, IREB2, KHDRBS1, KHDRBS2, KHDRBS3, KHSRP, KIN, KRR1, L3MBTL3, LARP1, LARP1B, LARP4, LARP4B, LARP6, LARP7, LEMD3, LIN28A, LIN28B, LSM1, LSM10, LSM11, LSM3, LSM4, LSM5, LSM6, LSM7, LSM8, MBNL1, MBNL2, MBNL3, MCM3AP, MCTS1, MEX3B, MEX3C, MEX3D, MKRN1, MKRN2, MKRN3, MOV10L1, MSI1, MSI2, MTHFSD, MYEF2, NAA38, NCBP2L, NIFK, NIP7, NOL8, NONO, NOP9, NOVA1, NOVA2, NSUN6, NUCLEOLIN, NUFIP1, NUP42, PABPC1, PABPC1L, PABPC1L2A, PABPC1L2B, PABPC3, PABPC4, PABPC5, PABPN1, PABPN1L, PAN3, PARP10, PARP12, PARP14, PCBP1, PCBP2, PCBP3, PCBP4, PDCD11, PNO1, PNPT1, POLDIP3, POLR2G, PPARGC1A, PPARGC1B, PPIE, PPIL4, PPRC1, PRPF3, PSPC1, PTBP1, PTBP2, PTBP3, PUM1, PUM2, PUM3, QKI, RALY, RALYL, RAVER1, RAVER2, RBFOX1, RBFOX3, RBM10, RBM11, RBM12, RBM12B, RBM14, RBM15, RBM17, RBM18, RBM19, RBM20, RBM22, RBM23, RBM24, RBM25, RBM26, RBM27, RBM28, RBM3, RBM33, RBM34, RBM38, RBM39, RBM4, RBM41, RBM42, RBM43, RBM44, RBM45, RBM46, RBM47, RBM4B, RBM5, RBM6, RBM7, RBMS1, RBMS2, RBMS3, RBMX, RBMX2, RBMXL1, RBMXL2, RBMXL3, RBMY1A1, RBMY1B, RBMY1D, RBMY1E, RBMY1F, RBMY1J, RBPMS, RBPMS2, RC3H1, RC3H2, RCAN2, REXO5, RNF113A, RNF113B, RNPC3, RNPS1, RO60, RPS3, RRP7A, SAFB, SAFB2, SAMD14, SAMD4A, SAMD4B, SART3, SCAF4, SCAF8, SETD1A, SETD1B, SF1, SF3A1, SF3B4, SF3B6, SFMBT2, SFPQ, SFSWAP, SLBP, SLIRP, SLTM, SNRNP35, SNRNP70, SNRPA, SNRPB, SNRPB2, SNRPC, SNRPD1, SNRPD2, SNRPD3, SNRPE, SNRPF, SNRPG, SNRPN, SPEN, SRBD1, SREK1, SRRM1, SRRM2, SRRT, SRSF1, SRSF10, SRSF11, SRSF12, SRSF2, SRSF3, SRSF4, SRSF5, SRSF6, SRSF7, SRSF9, SSB, SUGP1, SUGP2, SUPT6H, SYNCRIP, SYNJ1, SYNJ2, TARDBP, TDRD10, TDRKH, TEP1, THUMPD1, THUMPD2, THUMPD3, TIA1, TIAL1, TIPARP, TLR2, TMEM63A, TNRC6A, TNRC6C, TOE1, TRA2A, TRA2B, TRMT1, TRMT1L, TRMT2A, TRMT44, TRNAU1AP, TTC14, TUT1, U2AF1, U2AF1L4, U2AF2, U2SURP, UHMK1, UNK, UPF1, UPF3B, YBX1, YBX2, YBX3, YTHDC2, YTHDF1, YTHDF2, YTHDF3, ZC3H10, ZC3H11A, ZC3H12A, ZC3H12B, ZC3H12C, ZC3H12D, ZC3H13, ZC3H14, ZC3H15, ZC3H18, ZC3H4, ZC3H6, ZC3H7A, ZC3H7B, ZC3H8, ZC3HAV1, ZC3HAV1L, ZCCHC17, ZCRB1, ZFP36, ZFP36L1, ZFP36L2, ZFR, ZFR2, ZGPAT, ZMAT5, ZNF239, ZNF638, ZNF74, ZRANB2, ZRSR2
Column: 41598_2025_86114_MOESM2_ESM.xlsx-SFARI_RBP_TF_gene_list-Unnamed_3

Paper: PMC11754816 (part 1 of 3)
